Paper: PMC8257675
Source: Rummagene, which extracts columns of genes from supplementary tables. Genes are given as human symbols even where the study used another organism, and not in the table's order.

Column: 41418_2020_733_MOESM5_ESM.xlsx-Table_S3-Unnamed_1
Caption: neoR-CRC-SCs vs. SENS-CRC-SCs, and no commonly acquired/lost mutations in neoR-CRC-SCs (Fig. 3a; Supplementary Table **S3**)  Supplementary Table S3_Manic et al_CDD-20-1279.RR
Genes (15): ABRAXAS1 AKT1 APC ATM ATR AXIN2 BARD1 BMPR1A BRCA1 BRCA2 BRIP1 CDH1 CDK4 CDKN2A CHEK1

Column: 41418_2020_733_MOESM5_ESM.xlsx-Table_S3-Unnamed_4
Caption: neoR-CRC-SCs vs. SENS-CRC-SCs, and no commonly acquired/lost mutations in neoR-CRC-SCs (Fig. 3a; Supplementary Table **S3**)  Supplementary Table S3_Manic et al_CDD-20-1279.RR
Genes (16): CHEK2 CTNNA1 EFCAB10 FANCM FH FLCN GALNT12 GEN1 GREM1 HOXB13 MEN1 MET MITF MLH1 MRE11 TBXT

Column: 41418_2020_733_MOESM5_ESM.xlsx-Table_S3-Unnamed_7
Caption: neoR-CRC-SCs vs. SENS-CRC-SCs, and no commonly acquired/lost mutations in neoR-CRC-SCs (Fig. 3a; Supplementary Table **S3**)  Supplementary Table S3_Manic et al_CDD-20-1279.RR
Genes (25): APC ATM BARD1 BRCA2 CDH1 CTNNA1 FANCM MEN1 MSH2 MSH6 MUTYH NBN NF1 NTHL1 PALB2 PALLD PDGFRA PMS2 POLD1 POLE POT1 PRKAR1A RECQL SMAD4 TP53

Column: 41418_2020_733_MOESM5_ESM.xlsx-Table_S3-Unnamed_10
Caption: neoR-CRC-SCs vs. SENS-CRC-SCs, and no commonly acquired/lost mutations in neoR-CRC-SCs (Fig. 3a; Supplementary Table **S3**)  Supplementary Table S3_Manic et al_CDD-20-1279.RR
Genes (15): PRSS1 PTCH1 RAD51B RAD51C RAD51D RB1 RECQL RET RINT1 RPS20 SDHB SDHC SDHD SLX4 TPTE
